Source: Rummagene, which extracts columns of genes from supplementary tables. Genes are given as human symbols even where the study used another organism, and not in the table's order.

Genes (9): AK7, ZNF283, TCERG1, PM20D2, ZNF195, UPP1, XKR9, DHFR, ZNF302
Column: cells-11-03619.pdf-4-Unnamed_0

Paper: PMC9688211
